Paper: PMC3967868
Source: Rummagene, which extracts columns of genes from supplementary tables. Genes are given as human symbols even where the study used another organism, and not in the table's order.

Column: v1.xml-Table_2-Gene
Genes (16): DDX21 DDX6 DDX60 FANCA FANCC FANCD2 FANCI KDM6A MMP16 NSD3 OSMR PDCD11 POLQ PPP2R1B WWP1 ZNF217
